Paper: PMC9482206
Gene lists read by software from the paper's tables and supplementary files (Rummagene). Names were converted to human gene symbols, whatever the organism studied; row order is not kept.

Column: 13287_2022_3159_MOESM2_ESM.xlsx-DMPs_Prone_pTF5_delta10-Prone_to_pTF_Day5_gene
Caption: (Thermo Fisher Scientific), with TBP as reference. Amplification primers are detailed in Additional file **2**  Additional file 2. Table S1. TD induces hypomethylation
Genes (127): AASDHPPT, ABHD2, ACBD6, ADAR, AFF3, AK5, AKAP13, ANKRD1, ANKRD13A, ANXA13, APBB2, ARFGEF1, ATP10D, ATXN1, BABAM2, BFSP2, BORCS7, CACHD1, CAPZA2, CCBE1, CCDC81, CCDC93, CEP128, CFAP53, COL8A1, CREB3L2, CREB5, CSDE1, CTDSPL, DAPP1, DDR1, DGKG, DIP2B, DMXL2, DNM3, DOCK5, DYNC1H1, EGFLAM, EIF2AK4, EIF4E2, ELP3, EXOC6B, EXT1, FAM184A, FER1L6, FILIP1L, FN1, GALNT2, GCH1, GMDS, HMG20A, HMGA2, IL31RA, IL4R, IQCK, IRAK2, JAZF1, KRTAP4-9, LAMC1, LDLR, LGALS3, LGR4, LHFPL2, LIMD1, LNX2, MACF1, MAP2K5, MBNL1, ME3, MED15, MEIS2, MGA, MICU3, MITF, MPDZ, MTHFD1L, MYPN, NAALADL2, NALF1, NEDD9, NF1, NPLOC4, NR6A1, NRG1, NT5DC3, PAG1, PARP1, PDCD2L, PID1, PRKCA, PRKG1, PRMT7, PRR5L, PRTFDC1, PSD3, PSEN1, PXN, RALY, RAPGEF5, RBMS1, SGIP1, SHB, SHROOM3, SLCO3A1, SOD2, SRGAP1, STAMBPL1, STAT4, STK17A, SULF1, TBC1D8, TCP11L2, TLN2, TMEM17, TOM1L2, TOX, TRA2B, TRERF1, TTF2, TULP4, UBE2J1, WARS1, WWTR1, YPEL5, ZBTB38, ZFPM2, ZFYVE26

Column: 13287_2022_3159_MOESM2_ESM.xlsx-DMPs_Prone_pTF5_delta10-Homer_Gene
Caption: (Thermo Fisher Scientific), with TBP as reference. Amplification primers are detailed in Additional file **2**  Additional file 2. Table S1. TD induces hypomethylation
Genes (133): ABI3BP, ADAR, AFF3, AKAP13, AMIGO2, ANKRD1, ANKRD13A, ANKRD30A, APBB2, ARFGEF1, ARID3B, AS3MT, ATF1, ATP10D, CA11, CABYR, CACHD1, CCBE1, CCDC80, CCDC81, CCDC93, CEP128, CFAP53, CH25H, COL8A1, COPS8, CREB3L2, CREB5, CSDE1, DCTN6, DDR1, DIRAS3, DUSP6, DUSP7, DUT, EFNA5, EGFLAM, EIF2AK4, EIF4E2, ELP3, ESYT3, ETV5, EXOC2, EXOC6B, EXT1, FAM184A, FBP1, FER1L6, FN1, FOXC1, FOXJ2, GALNT2, GCH1, GLDN, GPRC5B, HDGFL1, HSP90AA1, IL31RA, IL4R, IL7R, IMPA2, KBTBD3, KICS2, KLHL38, KLLN, KRTAP4-9, LAMC2, LAMTOR3, LBH, LDLR, LGALS3, LHFPL2, LIMD1, LNX2, LRP12, MACF1, MAPKBP1, ME3, MED15, MITF, MPDZ, MRPS10, MYPN, NEDD9, NF1, NPLOC4, NSMAF, NT5DC3, PAG1, PARP1, PDCD2L, PID1, POLR3B, PPP1R12A, PRKG1, PRMT7, PRR5L, PRTFDC1, PSD3, PSEN1, PTHLH, PXN, RAPGEF5, RASA2, RLBP1, RPL31, SHB, SKOR1, SLCO3A1, SMARCA4, SOD2, SOWAHB, ST7, STAMBPL1, STAT4, STK17A, SULF1, TATDN2, TM4SF4, TMEM17, TMEM181, TNFAIP3, TNS3, TOM1L2, TRA2B, TXN2, UBE2J1, WARS1, YPEL5, ZDHHC2, ZFPM2, ZFYVE26, ZZZ3
